Paper: PMC9846981
Source: Rummagene, which extracts columns of genes from supplementary tables. Genes are given as human symbols even where the study used another organism, and not in the table's order.

Column: WJCC-11-73.nxml--Unnamed_0
Caption: This paper summarizes the involvement of MMPs in regulating SARS-CoV-2 (Table **1**)  Dysregulation of the extracellular matrix in coronavirus disease 2019MMP-1MMP-2MMP-3MMP-7MMP-8MMP-9MMP-10MMP-12MMP-14HAProteogly-cansCollagenADAMsADAMTS
Genes (8): MMP3, MMP8, MMP2, MMP14, MMP12, MMP7, MMP10, MMP9
